Paper: PMC7598382 (part 1 of 2)
Gene lists read by software from the paper's tables and supplementary files (Rummagene). Names were converted to human gene symbols, whatever the organism studied; row order is not kept.

Column: mmc6.xlsx-S6_1_CD8top300genesPosCor_w_M2-Gene
Caption: (negative) correlation. Full list of the top genes, proteins, and pathways is provided in **Table S6**  Table S6Integrated Immune Response Gene Module Analysis, Related to Figures 7, S6, and S7
Genes (296): PPIL1 GPKOW POP4 ARL6IP5 RPS4Y1 IFIT5 B3GAT1 PKMYT1 FADS1 ANXA5 LPCAT1 MYL12B WIPI1 RHOG NICOL1 TYMP CDT1 TMSB4X SMPD3 PTPN7 C1GALT1C1 E2F2 GSTP1 SLC25A20 CDC45 KLRD1 UBE2C PFN1 PSMA7 CCR5 S100A6 IFI6 IFIT3 UBE2L6 CCDC28B PARP9 RNF8 SAMD9 S100A11 MED11 C3AR1 CD58 MT1E N4BP1 ANXA2 CCL5 MYL12A AIM2 TPM4 CTSC IFIT1 GNLY USP18 ERH RAB8B SHISA5 STAT1 IL32 ARHGAP10 ACOT7 OAS3 TARS1 UBALD1 ZDHHC24 LAP3 TMEM223 CD8A CD99 PSMB2 GEMIN7 IFI27 TSLIG3A MED8 ZBP1 XAF1 PCBD1 EIF2AK2 SLC1A5 CST7 IFI44L PRDX3 TIPE2 LAG3 COMMD4 PLEKHO2 ANXA4 GADD45GIP1 ACTB NKG7 IFIH1 COMT UHRF1 ORMDL2 FBXO6 CDK2AP2 OAS1 GNGT2 AGTRAP MYD88 PSME2 RRM2 TLR3 IFI35 HLA-DRB1 CYBA USP28 TAP1 ETV7 IFIT2 HERC6 SDF2 MRPL41 CMPK2 RSAD2 PRSS23 ZNF593 TOR2A RAC1 CXCR1 ERICH3 OAS2 LGALS1 GZMB TRIM22 NMI IFITM2 PSMA5 SPN HLA-C IFITM1 MRPS18A SDF2L1 MYL6 PLSCR1 HLA-DRB5 RTP4 EMP3 ASCL2 B3GALT4 SPON2 HLA-DPB1 JPT1 TRAPPC1 CLSPN MX1 CD53 MPLKIP GNPTAB PLEK ARPC5L B2M TRIM21 HELZ2 CTSW TXNDC17 PTTG1 ACTA2 GNG5 MESD PALM2AKAP2 OTOF MRPL17 MYOM2 IKZF3 CLIC1 ATP6V0E1 TMEM208 BATF CD2 SLC61A1 CCL4 SH3BGRL3 ABI3 SELPLG HSH2D TYMS CD38 RNF181 ISG15 PDLIM1 PTGDS PRDX4 SIT1 ELOVL1 C14orf119 MX2 FANCA IFI16 NDUFS8 COMMD5 PTRH1 HLA-DPA1 OASL MIEN1 CISH S1PR5 BST2 COA3 CERCAM MT2A HLA-DQA1 MRPS18C FGL2 TTC38 EXOSC4 EPSTI1 RAD51AP1 PHF23 EBP SLAMF6 FGFBP2 TROAP LY6E TMEM140 IFITM3 MRPS12 NUSAP1 CALM1 CCR1 CD70 PYCARD PRF1 MRPS14 ADGRG1 PLEKHF1 NOP10 CPT1A POLR3K GALK1 CNP DHCR24 SAMD9L EIF1AY CISD3 GPR65 E2F1 ALOX5AP TIMM8B DTL FKBP11 CASP1 DTX3L GBP1 CIMAP2 HLA-A GINS2 XCL2 ETFA HERC5 GBP5 SPATS2L TPX2 IFI44 RAB33A PSMB10 GZMH TESC PDGFRB CXCR2 S100A4 RGS9 CBR1 TMEM60 GIMAP4 HSBP1 PSMB9 GIMAP7 FGR CX3CR1 GZMA SP100 TMSB10 COA4 RBX1 STIP1 SYTL3 PRDM1 CIMAP1B ISG20 LPAR6 CHST12 F2R TRIM25 PHF11 SRGN TK1 SETBP1 TXN IRF7 TMEM179B HLA-B DDX60 LILRB1 FAM111B TNFSF14 PALLD

Column: mmc6.xlsx-S6_2_CD8top300genesNegCor_w_M2-Gene
Caption: (negative) correlation. Full list of the top genes, proteins, and pathways is provided in **Table S6**  Table S6Integrated Immune Response Gene Module Analysis, Related to Figures 7, S6, and S7
Genes (247): KDM6B H4C3 JUN HMGCS1 FCMR RPL27 EIF4A3 TNFRSF25 CLMB RPL37 RPS25 CCNG2 ID3 CCNL1 IRS2 IER3 RPL10A TOMM20 H4C2 SERTAD1 ANXA2R ARIH1 TCF7 ARRDC2 FOS POLR2A RPL5 EIF4B RPL7 INTS6 RPS9 NR4A1 PPP1R15A RPL9 MT-ND2 RPS3A RPS27 RPL24 IFRD1 YME1L1 LSR RSL1D1 RSL24D1 CITED2 H2BC11 GRAMD1A NR4A2 TLE4 COMMD6 WDR74 SFPQ RPLP2 EIF4A1 EEF1B2 UXT IER5 LDHB BTF3 MZT2B SDR42E2 PBXIP1 EIF3H SARAF RPL35 MT-ND4 ARF4 EIF3F NFKBIA CD83 TMEM107 SLC2A3 HSPA2 CCNG1 PABPC1 H2BC15 HNRNPUL1 RPL6 AQP3 RSRP1 GADD45G MYLIP TC2N MT-ATP6 CDKN1B MT-ND4L FOXP1 NR4A3 RPS21 VPS51 PHLDA1 BTG1 RPL22 LTB FHIT NELL2 PABPC4 GADD45B RPL37A MT-CO3 RPS15A PIK3IP1 RPS4X RPL11 EIF3L H2AX NPIPB11 SAT1 RPS18 SNAI1 RPL26 LYPD3 RPL15 DNAJB1 BRD2 COQ7 RPL36A WDR47 WSB1 RPS13 STMN3 CSRNP2 RPL4 NOP53 UBA52 TUBA1A EIF1 ST13 RPL29 PFDN5 IMPDH2 EPHX2 RPL13 ZMYND12 TSPYL1 ZEB1 DNAJB9 RPS16 RPL31 RPL35A HEXIM1 MT-ND3 RBBP6 CCNI FBL TPT1 SRSF7 EEF2 CHMP1B EIF3E NACA EEIG1 WARS2 RASD1 EGR1 EIF2S3 CD44 CDKN2AIP RADX MT-CYB ZBTB10 MAPRE2 RPL22L1 RPS29 FOSB TOMM7 DUSP1 INTS6L CSRNP1 SSBP2 PDE7A HSD17B11 HNRNPA0 RPL23 NPIPB4 NPM1 H4C1 NFKB2 RPS5 RPL21 MARCKSL1 RPL38 JAML TAMALIN KIF9 JUNB PPP1R10 H2AC11 C12orf57 KLHL24 CIRBP PRRG2 H3C1 RPS28 RPS23 DUSP2 CAMK4 BTG2 COX7C HNRNPA1 DDX3X AMD1 RPLP0 SRSF3 RPS19 RGCC ABLIM1 PLK2 RPL34 PPP1R2C H2BC18 MT-ND1 IRF2BP2 MGAT4A TSC22D2 MEPCE IL23A UBE2S EEF1A1 RPL23A ZFAND5 RPS20 ZNF331 RCAN3 CLK1 RPL17 RPS6 DRC8 SLC38A2 RPL36 RPL3 ZNF10 ID1 COQ10B CSKMT UQCRB TNFAIP3 EPS8 RPL32 TSPYL2 TRIM39 RNF138 TSPYL4 PASK ZFP36 RPL39 IER2 ZFP36L1

Column: mmc6.xlsx-S6_8_CD4top300genesPosCor_w_M2-Gene
Caption: (negative) correlation. Full list of the top genes, proteins, and pathways is provided in **Table S6**  Table S6Integrated Immune Response Gene Module Analysis, Related to Figures 7, S6, and S7
Genes (282): CD70 TMEM60 CX3CR1 CD53 OAS3 BCL2L14 CYBA IFIT3 HSBP1 MPLKIP HERC5 POLR3K FBXO6 IL7 MX1 ACTA2 AIMP2 IFITM2 USP28 GBP1 ORMDL2 ADGRG1 PRDX3 GIMAP4 HLA-DPA1 MYOM2 GZMA ISG15 EMP3 CNP IL32 CCDC47 NKG7 CD320 S100A6 SLC16A3 CPT1A PRDX4 RSAD2 CASP1 ABI3 HLA-B KLRF1 PTMS MRPS18A OTOF SPATS2L YWHAH C1GALT1C1 WIPI1 LAG3 PDGFRB GSDMA DTX3L TSLIG3A SLC1A7 LPCAT1 LILRB1 TTC38 ANXA4 PRSS23 HLA-DPB1 NOP10 ETV7 IFI35 MYL12A LSM2 SELPLG HOXC5 SIT1 RGS9 HLA-A MRPL46 TMEM140 CTSW KIF21A GPR141 IFI16 GPR65 FCRL6 KIR3DL2 COA3 PFN1 AGRN TMSB10 CCL4 ACTB C14orf119 PRF1 ELOVL1 UHRF1 ALOX5AP CXCR2 BOK MED8 TMEM208 CISD3 IFITM1 RPS4Y1 PLEKHF1 IFI27 OAS1 TMEM179B S100A4 XCL2 TMCC3 ZFY GPR171 IFI44 CIMAP2 RCAN2 LAMP3 SPON2 IFIT5 GIMAP7 CBR1 ARHGAP10 PYCARD CISH LAP3 BLVRB PLAAT3 MRPS12 HLA-G B2M PPIL1 TMEM223 MRPL20 TNFSF10 SLF2 GALK1 RAB33A EIF1AY SH3BGRL3 EOMES APOBEC3H BATF XAF1 CARMIL3 GZMH TGFBR3L MX2 JPT1 SAMD9 SLC61A1 PRDM1 ERICH3 ZBP1 CDK2AP2 TESC C1orf21 PSMB9 GALNT3 CXCR1 CST7 IFI44L MYO1B ZEB2 EIF2AK2 CHST12 TGM1 TRIM22 PDCD1 TNFSF14 PLSCR1 PARP9 CMKLR1 ARPC5L HELZ2 CLDN5 CD300A PTGDR IFIT2 LPAR6 MYD88 FGFBP2 EPSTI1 CCL5 RPL39L SAMD9L ZNF593 MT2A APOBEC3C SLC25A20 F2R ERH OAS2 CTSC TOR2A IRF7 TTC16 HSH2D TYMP SNAI3 TPI1 SETBP1 MESD TXNDC17 GEMIN7 MRPS18C CDO1 CCR5 POTEE TMEM273 NMUR1 HERC6 TRIM25 SLC1A5 NEXN USP18 MRPL17 ZNRD2 OASL SH2D2A PHF23 IFI6 LY6E EXOSC4 CDT1 RTP4 HACD3 LGR6 TRIM21 SH3BP2 UBALD1 SCD5 CD63 S100A11 CHCHD1 RBX1 NR2F6 CMPK2 SLAMF7 S1PR5 RPL28 ANKRD30B COMMD5 FGL2 CHMP5 MZB1 GBP5 CLIC1 RASSF4 SDF2L1 PPP2R2B EFNA5 ASCL2 CIMAP1B COMT PHF11 TRAPPC4 CCL4L2 PKMYT1 TIPE2 NDUFAF3 ISG20 IFITM3 GZMB B3GAT1 ATP6V0E1 COA4 PTRH1 PLEK GNGT2 C3AR1 ARHGEF12 BST2 SLCO4C1 TPM4 EFHD2 STIP1 UBE2L6 FGR PTRH2 PALLD PDLIM1 PSME2 LGALS1 DDX60 FKBP11 GNLY IFIT1

Column: mmc6.xlsx-S6_9_CD4top300genesNegCor_w_M2-Gene
Caption: (negative) correlation. Full list of the top genes, proteins, and pathways is provided in **Table S6**  Table S6Integrated Immune Response Gene Module Analysis, Related to Figures 7, S6, and S7
Genes (242): RPS11 SRSF7 PLCL1 EEF1A1 CAMK4 NUFIP2 H4C1 MT-ATP6 COX7C RPL31 BEST1 MT-ND3 ZC3H12D EIF3F TBCC MT-CYB JUNB CDKN2AIP EGR1 HADHA SERTAD1 TLE4 MAN2B1 IER5 SNAI1 IRS2 RPS29 NR4A2 RPL23 WDR74 CEP68 CCNG1 EPS8 UBC EIF3D C12orf57 NOP53 CSGALNACT1 CD44 CRLF3 HEXIM1 NFKB2 NPIPB4 SKIL COMMD6 DUSP2 BRD2 PTGER4 RPS10 H2AX ID3 FOSB NPM1 UXT CSKMT ARRDC2 ZFAND1 EIF2S3 FAM53C CSRNP1 SLC7A6 H3C10 FOXP1 H3C1 RPL37A HSD17B11 LETM2 RCAN3 ZBTB25 PLK2 EIF4B JUN MEPCE PITPNC1 EIF4A1 FAM117B ARHGEF40 TSC22D2 CD83 HSPA2 ZC3H12A BTG2 HNRNPA0 ZNF10 GRAMD1A VAMP2 DDX3X H2AC11 CITED2 FOXN3 RPL3 PPP1R10 RPL23A WARS2 HNRNPUL1 RPL36A FCMR RBKS RSL1D1 GADD45G PABPC1 AK5 NFKBIA NPIPB11 CELA1 MYLIP RPL37 RPS21 WNT7A EIF3E EIF1 BACH2 CSRNP2 RSL24D1 POLR2A IFRD1 BACC1 MARCKSL1 LAPTM5 H2BC15 SLC2A3 ST13 PFDN5 SFPQ TNF PRRG2 NUP58 FOS NR4A1 PABPC4 HMGCS1 FYB1 MOAP1 CLN5 ANKH RPS20 TUBA1A IDS H4C2 ATP5MG ANXA2R IER2 PLXDC1 RPL4 DNAJB9 TSPYL2 ZNF331 INTS6 RPS17 H2AC8 RPL7 SSBP2 CLMB MAPRE2 RPS9 RNF138 NR4A3 H2BC18 CCNI TCP11L2 MZT2B EIF2A BCL11B SSR2 TCF7 EIF3H EEF2 DRC8 MAML2 ZBTB10 ARIH1 TSPYL4 EPHX2 PCSK5 YME1L1 VPS51 RPL17 WSB1 DNAJB1 STARD10 KIF9 LTA4H FBL EEIG1 RPL38 TMC8 LYPD3 RADX KDM6B IRF2BP2 SARAF RPL26 TFRC ZFP36L2 WNT10A TAMALIN CDKN1B UBE2S RBM3 TOMM7 CLK1 NELL2 H2BC11 AMD1 LDHB EIF3L SDR42E2 SH2B1 PRKCA ZFP36L1 TNFAIP3 ABLIM1 RIN3 GADD45B FOXO1 DDX5 PPP1R15A PBXIP1 TRIM39 RPL27 H4C3 RPS6 UBA52 NR1D2 MXD1 RPL22 ZMYND12 TPT1 PCBP2 CHMP1B PDE7A CDCA7L RPL9 PRR7 MT-CO3 SRSF3 EIF2D SLC38A2 DUSP1 UQCRB EIF4A3 RGCC

Column: mmc6.xlsx-S6_15_Btop300genesPos_cor_w_M2-Gene
Caption: (negative) correlation. Full list of the top genes, proteins, and pathways is provided in **Table S6**  Table S6Integrated Immune Response Gene Module Analysis, Related to Figures 7, S6, and S7
Genes (263): TLR7 HDLBP GTSE1 SLFN5 ATXN1 H1-2 TMEM60 IFI44L MKI67 MRPS14 KIF4A LILRB4 NOP10 BAK1 OAS1 UBE2L6 WIPI1 XKR8 GSTP1 PARP9 TOP1 ASS1 DERL3 MZB1 KIFC1 ISG15 C1GALT1C1 ISG20 MAN1A1 BST2 FUCA2 SAMD9 H2BC9 FNDC3B IFIT1 IFI35 RBPMS2 TRIM22 RPS4Y1 CHST12 IFI27 SPCS3 CCR10 EIF2AK2 FBXO6 ZNF174 SFN TXNDC11 YIPF2 AQP3 FKBP2 CIMAP1B IFITM3 DLX4 GMPPA PRDX4 ANLN RIMBP3 MX1 NDUFAF3 PTTG1 IL12B BDNF MRPL20 HJURP CCND2 IGF1 ELL2 PPIL1 SMOX TMEM208 OAS2 TAP1 CBR1 PLSCR1 PKMYT1 TYRO3 EXOSC4 ARID3A ALAS1 GEMIN6 RRM2 PDIA4 ETFA ZNRD2 MANEA HSPD1 DCAF12 COMTD1 CAV1 TMIGD3 MX2 POPDC1 GAS6 H2AZ1 HERC5 GNAZ SRPRB KCNN3 CMPK2 STAG3 RPP25 OAS3 TNFRSF17 ORMDL2 PRDX3 SPATS2 REEP3 CPT1A OSTC BATF CHPF SAMD9L STAT1 EIF1AY CALR BIK LYPLA2 CNKSR1 LGALS3 SRGN UTY MRPS12 MNDA SERPIND1 RSAD2 ABCB9 BFSP2 FKBP5 UBE2C PLAAT2 MRPL46 APOL1 GNGT2 KDELR2 IFITM1 PSMB5 BIRC5 NT5DC2 IFIT3 MRPS34 SDF2L1 USP18 DIAPH3 TMEM70 EPSTI1 GLRX IFI44 AICDA RECQL4 HSBP1 HERC6 FKBP11 HYOU1 JPT1 HOXB9 COA3 AIFM2 DCPS TMED5 LAP3 PREB CD320 PDIA6 LGALS1 IFI6 H2AC6 MT1X SPAG4 WEE1 XAF1 PSME2 TMEM140 QDPR PYCARD SMIM22 TRIM55 ASPM CDK14 XBP1 ZBTB38 ZNF593 PIF1 MSRB2 CCL25 ISOC2 B2M RRBP1 ETV7 IRF7 FANCL TYMP SDC1 APOL6 TRIM69 EIF2AK4 GLDC GPRC5D ATOX1 VIM ZDHHC18 TXNDC15 POU3F3 DLGAP5 NANS RBM46 TIMM8B SLAMF7 MT2A MRPL35 CALU TRIB1 SPC24 COQ5 LMAN1 WARS1 NDUFV2 AARS1 GMPPB ACP2 SLC38A5 ADA LY6E S100A11 UCHL1 AKT1 MYDGF CLSPN HIBCH PYCR1 MLEC DUSP5 PHF19 NDUFB6 MANF SLC16A3 TXNDC17 CLPTM1L MESD DENND6B ERLEC1 KIF14 ST6GALNAC4 MTHFD2 LRPAP1 TPM4 MED11 GOLGA6L22 HM13 AURKB PCMT1 INPP1 TSHR NDUFS8 SSR3 COX5A RUMY1 SIL1 UBE2L3 DYNLT1 PRDM1 OASL SNAI3

Column: mmc6.xlsx-S6_16_Btop300genesNegCor_w_M2-Gene
Caption: (negative) correlation. Full list of the top genes, proteins, and pathways is provided in **Table S6**  Table S6Integrated Immune Response Gene Module Analysis, Related to Figures 7, S6, and S7
Genes (280): TOMM20 TRA2A MAN2B1 CNOT6L CAMK1D EEF1A1 CYBB RPL18A RPL27 UBA52 HLA-DMB NIBAN3 SLC25A6 HLA-DPA1 PFDN5 ZBTB44 REL RPL34 HES1 LTB NXPH4 MID1IP1 RPS17 RPL17 RPS27 SYF2 RPL26 RPL31 LAPTM5 ST13 BCL11A CXXC5 TPK1 WASHC4 ODC1 MT-CO3 TGFBR2 SLC2A1 FTL NR4A2 SSH2 RPS13 CD1C LYN SLC2A3 HLA-DPB1 COQ7 BAIAP3 PNRC1 RPL36A RPL3 GPI ICAM3 ANKRD44 RPS5 RPSA RPL23A RPL36 KDM7A MT-ND6 RPL35A TPD52 PRR7 EEF1G RPL10A CDCA7L NBPF14 MAX RPS19 CRIP2 ARHGAP17 SERTAD1 RPL13 BIN2 SLC44A2 ALDOA ELOVL5 AFF3 GIT2 RPL35 SNAP23 TAGAP CYB561A3 MT-CO1 CCAR2 R3HDM4 CTDSP1 COX7C GPATCH8 STK17B MEF2C MT-ND2 CD22 NCKAP1L ACTG1 RPLP2 TUBA1B ADK SP140L MT-ND5 CD52 CD44 SNX10 HEXIM1 YWHAZ RPL29 MBNL1 TCTN1 FOS UBC DGKD MXI1 HNRNPA0 RPL22 CLMB PRPF38B RSL1D1 RPL38 RPL18 ARHGAP15 LARGE2 ARHGDIB NOP53 ZBTB10 GLIPR1 MAP4K1 PCBP2 VASP CIRBP RPL30 CSRNP1 RPL5 MAPRE2 NUP58 ARMH1 TOB1 RPL23 CALHM6 ZCCHC7 RPS28 CD37 RPL32 NAPSA TUBA1A HLA-DRA RPS20 UXT MARCKSL1 KLHL24 RPS14 RPS4X RPL27A RPL15 EIF2S3 DAZAP2 RPS16 SF1 FLI1 MAPK1 COMMD6 MAP4K2 JUNB RPL21 IL4R CXCR5 P2RY8 ZFP36 CD83 SRSF3 RPS18 RBM3 RSRP1 RPL37A RPS9 EIF3L AMD1 MT-ND4L JUN RPS3A TLE5 PRKCB SMAD3 NONO HNRNPA1 ARRDC2 RASA3 ABLIM1 FOXP1 MS4A1 CCDC191 DNAJB1 PHACTR1 ARHGAP4 MT-ND3 RPS2 RPS8 DUSP1 RPS27A TAGLN2 JUP EIF1 DDX5 RPS15A GGA2 ZRSR2 KPNB1 MT-ND4 HVCN1 BAG6 VPS51 TPT1 SYPL1 RPL39 NACA C12orf57 RPS23 CSKMT ATP5F1E RPL6 IER2 LTA4H RUBCNL ARHGEF1 FCRL1 RPS21 NAP1L1 GUCD1 EEF2 RPS10 HSD17B11 RPS11 KPNA5 RACK1 RIPOR2 LYST POLD4 MT-CYB HADHA SNRPN EXOC7 RPS3 RPS6 RPS7 SWAP70 RPL4 RPL41 FXR1 TMA7 MANBA ZNF75A DBNDD1 RPL37 SNX29 RPL24 KDM4B ARF6 MT-ATP6 TRAF5 CLASRP PABPC1 RPL19 FCER2 CDK13 CCNG1 RPL9 RPS25 GADD45B PUM2 EIF3E CCNI BCL7A EIF3D TOMM7 RPL11 SEMA4B MT-ND1 FOSB RPS29 RPS12 TAMALIN

Column: mmc6.xlsx-S6_22_monoTop300genesPosCor_wM2-Gene
Caption: (negative) correlation. Full list of the top genes, proteins, and pathways is provided in **Table S6**  Table S6Integrated Immune Response Gene Module Analysis, Related to Figures 7, S6, and S7
Genes (290): TPST1 H1-3 TRIM22 CISD1 KCNJ15 TPM4 APOBEC3A HERC5 RNASE6 BEX3 ASPH TNFSF13B OAS1 MMP25 WASF1 IFITM1 S100A4 MCEMP1 MALSU1 DHCR7 CNIH4 OAS2 BST2 BLVRA DAB2 PYCARD TMEM167A NUCB2 CCR2 MMP2 FPR2 MSRB1 TMEM150B MYL6B HOXB4 IFI44L LGALS1 GRN BST1 PSMB5 OASL PEPD B2M PLSCR1 LMNB1 CR1 IFITM2 EPHB2 NECTIN2 SCN1B AGRN SDC4 MPLKIP IFIT3 GMPR HOXA10 LGALS3BP MRPS18C KLHDC7B SAMD9L CEBPD EPSTI1 SLC39A8 TSLIG3A S100A11 GM2A MT1F DTX3L BATF2 B4GALT5 DYNLT1 TOP1 APLP2 PPARG CBR1 ANG PLBD1 IFI27L2 TXNDC17 IFI16 PSMB3 LHFPL2 LAP3 FZD2 S100A9 PARP9 IDH1 LY6E IFI27 DGAT2 METTL9 CD163 ETHE1 MESD MED8 IFITM3 RNASE1 PTRH2 SIRPD DNAJC15 HP HESX1 TIMM8B ETV7 S100A10 HOXB2 MAP2K6 KLF1 CREG1 SIGLEC9 GLIPR2 MS4A4A ATP6V0E1 ASGR2 KIAA1958 CES1 PTGR1 MRPL50 NAIP RTP4 NEXN ANKRD22 FCN1 CHMP5 IFIT1 FUT7 DDX60 ELOVL3 SAMD9 USP18 SERF2 MT2A CTSD EXOC6 FADS2 LY96 NMI TXN BLVRB RNASE3 ACOT13 TMT1B CTSA IGFBP7 LILRB4 OTOF ISG15 MRPL46 CARD6 SERPING1 CYP19A1 S100A8 SCAND1 ACVRL1 MRPS14 ST14 NKG7 CD99 IGFBP2 SSB ARHGAP18 MRPS18A S100A12 PLAC8 TRIM21 CAVIN3 MRPL36 CXCL1 GBP1 MX2 S100A6 KCTD14 C14orf119 DHCR24 CMPK2 SPATS2L ORMDL2 ISCA2 AQP9 FPR1 SH3BGRL3 NTSR1 ACSL1 SLC12A8 RBP4 CLU TCN2 CD53 COA6 AP1S1 TSPO GCA MARCO RSAD2 HOXA9 NOL3 IFI44 MT1X CCR1 TIMP1 HSD3B7 NFE2 CD38 ITGB7 OAS3 HMGB2 GIMAP7 IL27 FABP5 GNG5 SLPI MRPL27 KIAA0040 FLVCR2 RIGI TNFSF10 SNRNP35 MCTP2 MNDA DYSF MRPL17 SPRY2 IGF2BP3 GIMAP4 MILR1 STAC3 MPO TMEM60 CD63 BATF IRF7 VCAN MX1 FCGR1A FAM20A PFKP H2AJ IFI6 IKBKE H1-2 MRPL35 VAMP5 AGFG1 TTC9C UBTD1 MGST3 TNFRSF1A CAPG HLX IFI35 SELENOW ATP10A SELL RAB13 FKBP5 POMP ITGA1 RGL1 RNASE2 CXCL3 TWIST2 EPDR1 PHF11 TIFA FADD ACTB XAF1 STOM CLEC4D PEAK3 STAB1 TRIM7 GAS6 IL1RN MGST1 HCFC1R1 SIGLEC1 ASGR1 CHCHD1 EIF2AK2 F5 KREMEN1 GCLM NDUFB9 PSMA3 ITGAM ALOX5AP CD14 CD82 CYB5A

Column: mmc6.xlsx-S6_23_monoTop300genesNegCor_wM2-Gene
Caption: (negative) correlation. Full list of the top genes, proteins, and pathways is provided in **Table S6**  Table S6Integrated Immune Response Gene Module Analysis, Related to Figures 7, S6, and S7
Genes (276): NAT9 TEX14 PDE4DIP TOB1 PMAIP1 RAB37 RPS6 CHMP1B RHOC ATM PPM1N ZFP36 RPL35A RPL9 NLRP1 SNX9 DUSP2 JUND RPS4X RASSF5 BAIAP2 RPS3A CAMK1D WSB1 RPL39 TAGAP TSPYL2 NPIPB4 SYT17 HLA-DPB1 GSE1 HNRNPH1 SLC44A2 RSRP1 LST1 C12orf57 CBFA2T3 SLC37A2 NEURL1 PIK3IP1 CD83 HLA-DRA NUFIP2 NOP53 RPL3 POLD2 HSPA8 EIF4B NFKBIA MAP3K14 CACUL1 SETDB2 RPL36A LYST TUBA1A FOSB NHERF1 RASSF1 CD44 FUS DPEP2 AMPD2 KDM6B LMBRD1 RFTN1 KLF4 WDR33 TNFRSF8 SPN ATP2B1 EEF1A1 CD4 SKIL SLC8B1 DNAJB1 EVL NFKB2 KLF10 STK10 NR4A2 RPL23 EIF1 SLC25A33 IER2 RPS12 RPL34 GPR137B RPL6 CSF1R MYLIP RHOB ANKRD44 TPT1 RBM3 ARL4C RPS23 RHOF PABPC4 RAB4A FOXO1 NEDD9 PPP1R10 ADGRE2 MEPCE RPL37 POU2F2 WWP1 RBBP6 RPS6KA5 RPLP0 RELT ITSN2 RPS19 DDX5 HES1 RASA4 VASP TPPP3 RPS28 PPCDC RPL22 ZNF385A SQSTM1 ST6GAL1 REPS1 KIF22 NPM1 PSEN1 RPL10A RPL4 CHST7 DELE1 CRY1 RASAL3 WDR74 BTG1 ABCA1 NPIPB5 PHTF2 NR4A1 DST CDKN1A RPS27 PCBP2 SNED1 RUNX3 HERPUD1 ADGRE3 LKAAEAR1 CLK1 EIF5 IER5 IMPDH2 RPS15A CAMK1 HCAR3 MANBA CYFIP2 AFF4 UNC119 NFKBIZ CKB ARRDC2 PABPC1 HNRNPA0 ODF2 CSRNP1 UTRN SARAF EEF2 PHACTR1 HNRNPA1 NAP1L1 BRD2 PIK3CG DDHD1 EPC1 GADD45B FNIP1 IFRD1 SORL1 MOAP1 OGFRL1 CXCL16 CD300LF PAPSS2 ATG16L2 SIK2 RPL5 CDIP1 EIF4A1 ZC2HC1A JUNB TMC6 MS4A7 IER3 DIP2A PNRC1 RTN1 RPS2 GPR155 NR4A3 HLA-DQA1 ZDHHC1 CACNA2D3 RPL21 IL18BP NOTCH4 PTMA BTG2 EEF1B2 TBC1D10A PLK2 PITHD1 TBC1D9 TUBB4B SRSF5 VASH1 PID1 GNG2 RPL10 CDKN1C SCGB3A1 TSC22D2 CERK PIM2 RPL41 TBC1D8 ITGAX PLD4 PTP4A3 RPS24 HLA-DPA1 PTGER4 FOS SLC26A11 FOXP1 KCP RPL23A TNFRSF1B CDK2AP1 MARCKSL1 ZFHX3 ELP2 FAM110A DUSP1 UBC TNF RPL32 RPL14 NDE1 PPP1R15A ATRIP EIF3L EIF4A3 TBC1D10C IDS RPL26 BEST1 SYTL1 ZBTB20 EIF2S3 ZNF703 MT-ND3 DDX3X EIF4A2 CIRBP JMJD1C NKTR LTB TRAPPC6A NOTCH2 CLEC7A TMEM134 EIF3E PRR7
